Paper: PMC6587442
Source: Rummagene, which extracts columns of genes from supplementary tables. Genes are given as human symbols even where the study used another organism, and not in the table's order.

Column: HUMU-40-115-s002.xlsx-Table_S11-Unnamed_3
Caption: (detailed information on samples and library preparation can be found in Supporting Materials and **Supporting Information Table S1**)  Supp. Table S1. Sample information of the 1197 germline samples used in the ABB study.Supp. Table S2. Sample information of the 200 tumor samples used in the analysis of the somatic variant calls.Supp. Table S3. Primers design for Sanger sequencing runSupp. Table S4. Model training, testing, and evaluation.Supp. Table S5. Repetitive elements contingency (%) table in very low and high confidence sites.Supp. Table S6. Overlap of validated somatic variants from three studies (Tarpey et al., 2013; Papaemmanuil et al., 2014; Chang et al., 2016) and known cancer driver mutations hotspots with positions labelled as systematic errors by ABB.Supp. Table S7. Results of Sanger sequencing validation for 209 random sites.Supp. Table S8. Classification of false positive SNV sites (as evaluated by Sanger sequencing) by GIAB and ABB. Sites are grouped by ABB confidence levels and GIAB classification. GIAB correctly classified 23 out of 40 and ABB 30 out of 40 false positives. 9/40 false positives are only found by ABB (shown in bold), 2/40 are only found by GIAB.Supp. Table S9. Performance of ABB score and Hardy‐Weinberg equilibrium filter on Sanger‐identified false positive callsSupp. Table S10. Performance of ABB score and Hardy‐Weinberg equilibrium filter on Sanger‐validated true positive callsSupp. Table S11. Sanger validation of novel variants found in different cohorts of patients. Very low‐confidence mutations (ABB >= 0.9) are red colored and low confidence mutations (0.75 <= ABB < 0.9) are colored in orange.Supp. Table S12. List of variant sites labelled as significant in the ABB association test based on Missed‐Called ratio (FDR) obtained from the missed‐called ratio test (methods).Table S12. List of variant sites labelled as significant in the ABB association test based on Missed‐Called ratio (FDR) obtained from the missed‐called ratio test (methods).Supp. Table S13. Genes labelled as prone to false positive associations based on three test (methods): Missed‐Called ratio (FDR) obtained from the missed‐called ratio test; Association re‐genotyped (FDR) from association chi square test between cases and control including re‐genotyped variants; Association‐ABB (FDR) association analysis with chi square test removing prone to significant variant sites  Click here for additional data file
Genes (38): C6orf163, CECR2, CHKA, COPS7A, DIDO1, EP400, FOXP2, GRIN2B, GRN, HLTF, HSP90AB1, KMT2A, KPNA4, KRT75, KRT78, LRP1B, MRPL1, MTOR, NDUFV1, NOTCH1, NPPC, NT5C3A, PAPLN, PLEKHM2, PPCS, RBL1, SETD1B, SGK2, SON, SPAG17, SRSF4, TAF5L, TCF4, TEKT4, TMC7, TNRC6A, TRIM28, VAV2

Column: HUMU-40-115-s002.xlsx-Table_S12-Unnamed_4
Genes (10): CDC27, CTBP2, CTDSP2, FTCD, GLT6D1, HSP90AB1, MTCH2, MUC16, USP8, VWA5B1
